Gene lists read by software from the paper's tables and supplementary files (Rummagene). Names were converted to human gene symbols, whatever the organism studied; row order is not kept.

Genes (805): AADACL4 ABCB1 ABCC8 ABCC9 ABCD1 ABCG2 ABLIM1 ACAN ACOT2 ACOXL ACRBP ACSM5 ADAMTSL2 ADAP2 ADARB2 ADCK1 ADPRS ADRA2B AHCTF1 AKAP13 AKAP9 AKR1C1 ALPG ALPK3 AMOT AMPD2 AMY2A ANAPC1 ANGPT2 ANKFN1 ANKLE1 ANKRD13C ANKRD18B ANKRD26 ANKRD28 ANKRD30B ANKRD31 ANKRD36 ANKRD36B ANKRD50 ANKRD62 ANKS1B ANTXRL AOC3 AP3B1 APBB1IP APC APOE AQP11 AQP7 AQP9 ARAF ARFGEF3 ARHGAP11A ARHGAP17 ARHGAP23 ARHGAP28 ARHGAP40 ARHGAP5 ARHGEF28 ARHGEF35 ARHGEF5 ARMCX4 ASB12 ASNS ASPH ASPSCR1 ASTL ASZ1 ATG14 ATOSB ATP13A4 ATP2A3 ATP6V0A2 ATP6V1C1 ATR ATRNL1 BAHCC1 BANF2 BBS10 BCL9 BCORL1 BDP1 BLOC1S4 BLTP1 BRAF BRCA2 BZW1 C11orf24 C12orf60 C1QL1 C1QTNF7 C1S C22orf42 C2orf81 CACNA1B CATSPERD CBR1 CCAR1 CCDC116 CCDC120 CCDC178 CCN1 CD177 CD24 CDC27 CDC42BPA CDCA7L CDH5 CDR2 CEACAM20 CEBPZ CEP126 CEP295 CES1 CFAP61 CFAP95 CGB7 CHD1 CHD7 CHST10 CHST11 CIITA CLCA4 CLCC1 CLIP3 CLTCL1 CMYA5 CNTN5 CNTNAP3 CNTNAP3B CNTNAP5 COBL COG7 COL11A1 COL12A1 COL15A1 COL20A1 COL26A1 COQ2 COQ6 COQ7 CORIN CORO6 CPAP CPOX CRACD CREB3L1 CRISPLD1 CROCC CRYBG2 CSH1 CSMD1 CSNK1E CT45A1 CT45A5 CTAGE15 CTAGE4 CTAGE6 CTAGE9 CUL9 CYFIP2 CYP4F8 CYP7B1 DACT2 DAGLB DAPK1 DCHS2 DCLK2 DCTN1 DDIAS DDX11 DDX43 DEFB113 DEFB4B DEPDC1B DHX33 DHX40 DIABLO DMBT1 DMXL1 DMXL2 DNAH1 DNAH3 DNAH7 DNAH9 DNAJC13 DNAJC24 DNASE1 DOCK3 DRD5 DUSP22 DYNC2I1 E2F7 EBF4 ECD EDNRB EEF1D EIF1AD EIF2AK4 EIF4E2 EIF5AL1 EMP1 ENGASE ENPP3 ENTPD2 EPCIP EPHX1 EPPK1 ERI3 ERVV-2 ESCO2 EVC2 EXOC6 F2RL1 FAAP100 FADS6 FAM131C FAM153A FAM167A FAM171B FAM47C FAM81A FANCD2 FANCL FBN2 FBXL7 FBXO39 FBXO42 FBXO9 FBXW10B FCGBP FCGR3A FCGR3B FCHSD1 FERMT1 FFAR3 FGFR1 FLG FLG2 FLNB FLT1 FMOD FRAS1 FRG1 FRG2B FRG2C FRMD3 FRYL FUT8 FZD7 GAA GAL3ST3 GALK1 GALNT9 GART GBA1 GBF1 GBP4 GDPD4 GGT1 GGT5 GGTLC1 GGTLC2 GIGYF2 GNL3 GOLGA8A GOLGA8B GOLGA8R GOLGB1 GPER1 GPRC5A GPRIN2 GRIA2 GRM8 GTF2E2 GTF3C2 GUCA1A GUCA2B GUCY1B1 HAS1 HAVCR1 HBG1 HDAC1 HEATR5B HECTD4 HECW1 HLA-A HLA-B HLA-C HLA-DPB1 HLA-DQA1 HLA-DQA2 HLA-DQB1 HLA-DQB2 HLA-DRB1 HLA-DRB5 HMCN1 HNRNPA2B1 HNRNPC HNRNPCL2 HNRNPU HORMAD2 HOXB2 HOXB7 HRH2 HRNR HSD17B1 HSPA1B HSPBAP1 HYDIN HYI ICMT IFIT1B IFIT2 IFITM2 IFNA10 IFNA7 IGFN1 IGSF3 IKZF2 IL6R IMPG1 INPP4A INTS1 INTS13 INTS6 INTS8 IQCB1 IRAK1 ITIH2 JAK1 JUNB KAT6B KATNA1 KBTBD7 KCNB2 KCNJ1 KDM3B KDM4A KEL KIAA0319 KIAA1671 KIF11 KIF15 KIF1C KIR3DL1 KIR3DL2 KIR3DL3 KLHDC4 KLHDC8A KLHL3 KLRF1 KMT2B KMT2C KMT5A KRT26 KRT36 KRT6B KRT77 KRTAP10-7 KRTAP2-3 KRTAP4-3 KRTAP5-10 KRTAP9-2 KRTAP9-4 KRTAP9-6 KTI12 KYAT1 L1CAM LAIR1 LAMA1 LAMA4 LCOR LDB2 LEF1 LGALS7 LIG4 LILRB2 LRIG1 LRP1 LRRC14B LRRCC1 LRRK2 LRRTM3 LRTM3 LYVE1 MACF1 MAGEC1 MAGI1 MAGI2 MAP2K3 MAP3K13 MAP4K3 MAP4K4 MAPK14 MBD3L2 MBD3L3 MCM8 ME3 MEA1 MEGF6 MEIS3 MEST MET MICA MICB MIF4GD MIS12 MISP MKI67 MLH3 MMP11 MOB2 MRGPRX3 MROH5 MROH7 MSH3 MST1 MTA1 MTHFSD MUC12 MUC16 MUC17 MUC2 MUC20 MUC4 MUC6 MYH11 MYH8 MYO15A MYO6 MYO9A MYOF MYOZ1 NACA NAP1L3 NBPF1 NBPF10 NBPF12 NBPF3 NBPF8 NBPF9 NCOR1 NDUFAF3 NEDD4 NETO1 NFE2L1 NIN NLRC3 NOL3 NOP16 NOTCH2 NPHP1 NPSR1 NR1H2 NRCAM NRDC NUCLEOLIN NUDC NUP210 NUTM2F NWD1 OAT OBSCN OLFM3 OR10C1 OR10G4 OR10J1 OR11G2 OR13A1 OR13C5 OR14A16 OR1D5 OR1L6 OR2A14 OR2H1 OR2M5 OR2T12 OR2T27 OR2T29 OR2T3 OR2T4 OR4C3 OR4C45 OR4F5 OR4N4 OR4N5 OR51A2 OR51V1 OR52I1 OR56A5 OR6B3 OR6C1 OR7D2 OR8B12 OTOP1 OXCT2 PABPC3 PAGE2B PAM PARG PARP14 PARP3 PAWR PCDHA11 PCDHA3 PCDHA4 PCDHA7 PCDHB9 PCLO PCNA PCNX1 PCNX3 PDE4DIP PDPR PHYH PIGR PIGW PIK3R4 PITRM1 PJA2 PKD1L2 PKDREJ PLA2G3 PLCH1 PLEKHG1 PLEKHH2 PLIN4 PLN PLOD2 PLXNA4 PNLIPRP2 PNPLA1 POGZ POLR3A POP1 POR POTED POTEG POTEJ PPIP5K2 PPP1R1A PPP1R35 PRAMEF1 PRAMEF11 PRAMEF13 PRAMEF2 PRAMEF22 PRAMEF6 PRAMEF8 PRB4 PRDM2 PRH1 PRIM2 PRKAB1 PRKCQ PRKCZ PRKDC PRMT5 PRNP PRPF38A PRR12 PRR21 PRR23C PRRC2A PRSS1 PRSS2 PRSS3 PRSS54 PRUNE2 PSG4 PTGDS PTGFRN PTOV1 PTPRA PTPRC PTPRD PTPRZ1 PUM2 QSER1 RAB6C RAI1 RALGAPB RAP2A RAPGEFL1 RASA4B RASAL1 RBM19 RCAN1 RCCD1 RELCH RELN REST RFPL4A RFPL4AL1 RFXANK RGS11 RGS12 RGS7BP RHD RIBC2 RIC1 RILP RIMBP3 RIPK1 RNF128 ROM1 RP1L1 RRP12 RSRC1 RTL9 SACS SALL3 SAMD1 SARM1 SART1 SASS6 SCAPER SCARF1 SCRN3 SDE2 SEC22B SEC24A SEMA4F SENP3 SEPTIN4 SERINC2 SERPINB11 SERPINF1 SETD9 SETDB2 SFI1 SFPQ SGCE SGSH SH3TC2 SIGLEC11 SIGLEC12 SIRPA SKIC2 SKOR2 SLC12A7 SLC17A4 SLC1A4 SLC22A4 SLC27A6 SLC29A4 SLC35E2B SLC38A5 SLC60A2 SLC61A1 SLC66A3 SLC6A2 SLC6A9 SLCO4A1 SLFN14 SMARCAD1 SMARCB1 SMG5 SMPD4 SORT1 SOS2 SP7 SPAG4 SPAG6 SPATA31A6 SPATA31F1 SPIN2A SRMS SRRT SRSF7 ST14 ST3GAL5 ST6GAL2 STT3B SULT1A1 SV2C SWI5 SYN2 SYNPO2 SYP SYTL2 TAF1L TARBP1 TAS2R19 TAS2R30 TAS2R31 TAS2R43 TAS2R46 TATDN2 TBC1D32 TBC1D3G TBX5 TCF23 TCP11X2 TECPR1 TECPR2 TEKT4 TEX13A TFB1M TGM6 TIAL1 TIPARP TLN2 TM9SF1 TMCO4 TMEM121 TMEM128 TMEM132D TMEM151A TMEM185A TMEM243 TMEM38B TMEM42 TNFSF8 TNN TNXB TONSL TPCN2 TPP1 TPTE TRANK1 TRAPPC3 TRIL TRIM43 TRIM68 TRMT44 TRPM1 TRPM3 TTN TXNRD1 TYW1B UBA6 UBR4 UBTF UBXN8 ULK4 UNC80 URB1 USF3 USP17L10 USP17L2 USP17L7 USP17L8 USP34 USP6 VASN VCX VCX2 VCX3B VNN1 VRTN VSIG8 VWDE VWF WDR88 WNT16 XAGE3 XIRP1 XKR3 XRCC1 YLPM1 ZBED4 ZC3H11A ZC3H6 ZDBF2 ZFAT ZFHX4 ZFTRAF1 ZFX ZFYVE27 ZNF117 ZNF185 ZNF200 ZNF215 ZNF219 ZNF232 ZNF26 ZNF274 ZNF285 ZNF292 ZNF329 ZNF335 ZNF383 ZNF419 ZNF479 ZNF484 ZNF555 ZNF583 ZNF587 ZNF624 ZNF629 ZNF717 ZNF76 ZNF780B ZNF8 ZNF804A ZNF816 ZNF852 ZNF878 ZNG1F ZNRF4 ZP3 ZP4
Column: CAM4-8-2179-s001.xlsx-S2-Unnamed_6
Caption: 37, HG19 at an over 80% mapping rate for confident variant calling (Supplementary Table **S1**)  Click here for additional data file

Paper: PMC6536970
